Paper: PMC12513502 (part 3 of 3)
Source: Rummagene, which extracts columns of genes from supplementary tables. Genes are given as human symbols even where the study used another organism, and not in the table's order.

Column: jciinsight-10-178595-s252.xlsx-S11A_PPI-R_EoE-PPI_unresponsive_genes_in_PPI-R_EoE_n_647
Genes (592): A4GNT, AANAT, AARSD1, ABCB6, ABHD16A, ACCS, ACHE, ACSBG1, ACY1, ADAM20, ADAM33, ADAMTSL2, ADAT3, ADCY4, ADCY9, ADORA2A, AGAP9, AGER, AGTR1, AGXT, AHR, AHRR, AKR1C4, AKR7L, ALDOA, ALDOB, ALKBH6, ALOX12, ALOX15, ALS2CL, AMY2A, ANKHD1-EIF4EBP3, ANO9, ANTKMT, AP1S3, APOBEC3A, APOL1, APOL4, ARHGAP33, ARHGAP40, ARHGEF10, ARHGEF15, ARL17A, ARL17B, ARL2BP, ARL6IP4, ASB16, ASIC5, ASNS, ATF7-NPFF, ATG16L2, ATG9B, ATP13A5, ATP1A2, ATP2A1, ATP5ME, ATP6V0C, ATP6V1C2, AURKC, B4GALNT4, BACC1, BBS1, BCKDHA, BCL2L14, BCL2L15, BLOC1S1, BMP8A, BMPR1B, BST2, BTBD19, BTNL9, C12orf76, C4orf36, C8G, CACNA2D2, CALHM6, CALML4, CALML6, CAPN11, CAPN3, CARMIL3, CASP12, CASTOR1, CATSPER2, CCDC17, CCDC177, CCDC180, CCDC183, CCDC188, CCDC85B, CCDC9B, CCER2, CCL20, CCL24, CCL26, CCNL2, CD200R1, CD300LG, CD68, CD8B2, CD9, CDH19, CDH26, CDHR1, CDHR2, CDK11A, CDK3, CDK5RAP3, CDRT4, CEACAM8, CEP295NL, CES4A, CFD, CFHR1, CGAS, CGB7, CHD1L, CHKB, CHTF8, CIMIP2A, CKMT1A, CLCF1, CLDN16, CLDN5, CLEC18A, CLEC18C, CLXN, CNKSR1, CNPY2, CNTD1, COL11A2, COL7A1, COL9A1, CPA3, CPN2, CPNE4, CPT1B, CPZ, CRELD1, CRISP2, CRYBA2, CSAD, CSPG4, CTSC, CTSG, CTXND1, CXCL6, CYB5D1, CYBA, CYP2C9, CYP2D6, CYP2D7, CYP3A4, CYP4F12, D2HGDH, DAAM2, DCST1, DCST2, DDTL, DDX39B, DENND6B, DHPS, DMBT1, DMRTA2, DNAH1, DNASE1, DOC2B, DOHH, DRD2, DSG1, DTX3, ECHDC2, EGFL8, EGLN2, EIF4A1, ELSPBP1, EME2, ENDOG, ERLN, ESM1, ETV3L, EVPLL, F8A3, FAABTP, FADD, FAM193B, FAM221A, FAM227A, FAM25A, FAM3C, FAM86B1, FBXL15, FBXO24, FBXW12, FGF17, FGF22, FKBP1C, FKBP2, FKBP6, FLACC1, FLRT1, FLT4, FNBP4, FOXO3B, FXYD3, GABARAP, GABBR1, GADD45B, GALR2, GARIN1A, GCHFR, GCKR, GET4, GLDC, GNB3, GOLGA6L4, GOLGA6L9, GOLGA7B, GOLGA8A, GOLGA8B, GOLGA8K, GOLGA8T, GP6, GPIHBP1, GPR25, GPR3, GPR78, GPR87, GPS2, GPT, GPX1, GSTM2, GTF2H4, H2AC19, H2AC20, H2AC25, H2BC9, H3-5, H4C4, H4C5, H4C8, HAP1, HAUS7, HBA1, HDAC10, HDHD2, HFE, HIF3A, HLA-G, HOXB2, HSF4, HSPA6, HYPK, ICOS, IER5L, IFI27, IFI6, IGLON5, IL17RD, IL19, IL33R, ILK, INO80E, IPO4, IQCN, ITGA2B, ITGA7, IZUMO4, JMJD7-PLA2G4B, KANTR, KCNAB3, KCNC3, KCNIP2, KCNIP3, KCNT1, KIF17, KIFC2, KIFC3, KLHL17, KLK6, KLRC1, KLRC4-KLRK1, KRT38, KRT79, KRTAP3-3, KRTCAP2, L3MBTL1, LAT, LCN12, LENG8, LGALS4, LGALS7B, LGI4, LHFPL5, LILRB5, LIN37, LINGO3, LMAN1L, LMTK1, LPIN3, LPL, LRFN3, LRIT2, LRRC37A, LRRC37A2, LRRC74B, LSMEM1, LTB, LTBP1, LY6G5B, MAMDC4, MAPK15, MARCO, MATCAP1, MCOLN3, MGAT2, MGP, MMEL1, MNMIP1, MNX1, MRNIP, MROH7, MRPL2, MRPL38, MRPS24, MSH5, MSS51, MST1, MT1HL1, MT1X, MUTYH, MXRA8, MYBPHL, MYCBPAP, MYH7B, MYO15B, MYO18A, MYO7A, MYOZ1, NABP1, NAIP, NANOS1, NAPSA, NBPF8, NCEH1, NDST2, NDUFA13, NEFL, NEFM, NEIL1, NFKBIZ, NGRN, NLGN3, NME2, NOL12, NOS3, NOX5, NPIPA2, NPIPA7, NPIPA9, NPIPB11, NPIPB3, NPIPB4, NPIPB5, NPIPB6, NPIPB7, NPIPB8, NPIPB9, NRBP2, NREP, NRTN, NRXN1, NUDT3, NXF3, OGFOD2, OLAH, OMP, PABPC1L, PADI1, PADI3, PAM16, PAPLN, PAQR6, PASK, PBX4, PCP2, PDCD6, PDF, PDGFD, PDGFRB, PDK4, PET100, PGA5, PHKG1, PI15, PIGL, PLA2G4B, PLA2G6, PLAG1, PLD4, PLEKHG4B, PLEKHH2, PLPP2, PNPLA7, POLR2J2, POSTN, POTEE, POTEF, POTEI, POU5F1B, PPFIA4, PPIAL4A, PPIAL4C, PPP1R14D, PRC1, PRCD, PROX2, PROZ, PRRX1, PRSS33, PRSS53, PSMA6, PTCH2, PTGDS, PTOV1, PXMP2, PYGM, QRICH2, RAB35, RAB43, RAB4B, RAB6C, RANGRF, RAPGEF3, RASA4, RASA4B, RBM14-RBM4, RBP2, RDH13, RDH5, RFTN2, RGPD1, RGS11, RHEX, RNASEK, RNF112, RNF31, RPL26, RPP21, RPS10, RSPH9, RSRP1, RTEL1, RTP1, RUNX2, S100A1, S100A13, SAMSN1, SAPCD1, SARS2, SAXO4, SCARB1, SCHIP1, SCN7A, SCO2, SCTR, SCUBE2, SEC31B, SELP, SEMA4G, SEPTIN5, SERPINB3, SGCG, SGSM3, SIGLEC6, SLC15A3, SLC16A1, SLC22A13, SLC22A14, SLC23A3, SLC26A4, SLC31A2, SLC34A3, SLC5A4, SLC5A9, SLC6A19, SLC9A2, SLC9A5, SNED1, SNRPN, SNX15, SNX18, SNX22, SOCS1, SP5, SPATA6L, SPDYA, SPDYE16, SPDYE2, SPDYE2B, SPIN2A, SPNS1, SPOUT1, SPRR2B, SPTBN5, SRRM2, ST3GAL3, STAC3, STAG3, STRADA, STRC, STX1B, SUCNR1, SUGP2, SULT1A1, SUPT4H1, SYNPO2L, TAF10, TAS2R5, TAX1BP3, TBC1D3B, TBC1D3G, TBC1D3H, TBC1D3K, TBX19, TBX2, TEPSIN, TGM3, THBS3, THOC3, TMEM132C, TMEM178A, TMOD4, TMPRSS11B, TMPRSS5, TNF, TNFAIP6, TNFRSF25, TNNI2, TNNI3, TNNT1, TNNT2, TOMM5, TP53I11, TPGS1, TPSAB1, TPSB2, TRIM46, TRIM50, TRPM6, TRPV3, TSACC, TSNAXIP1, TTLL10, TTLL3, TUBB2B, U2AF1L4, UBAP1L, UBE2V1, UCHL3, UCN2, UPK3BL2, UQCRHL, USP50, USP6, VARS2, VEGFA, WBP1, WBP2NL, WDR73, WDR93, WDR97, WSB1, YJEFN3, YPEL1, ZBTB20, ZBTB32, ZC3H11B, ZDHHC11, ZGLP1, ZHX1-C8orf76, ZNF114, ZNF117, ZNF273, ZNF431, ZNF503, ZNF554, ZNF559-ZNF177, ZNF577, ZNF692, ZNF83, ZP1

Column: jciinsight-10-178595-s252.xlsx-S11A_PPI-R_EoE-PPI-induced_genes_in_PPI-R_EoE_n_332
Genes (303): ABCA10, ABCA8, ACRBP, ACTA1, ADA2, ADAM23, ADAMTS14, ADCYAP1R1, ADGRD1, ADORA1, AGAP5, AGMAT, AKR1C3, ALB, ALKBH7, ANGPT4, ANGPTL6, ANGPTL8, ANKLE1, ANKRD55, ANPEP, AP3B2, APOBEC2, ARHGAP30, ASIC3, ASMT, ASPA, ATOH8, ATP1A3, AVIL, AVPR1A, B3GALT6, BEST1, BICC1, BTBD18, C11orf91, C1QTNF7, C1orf53, C4A, C4B, C8orf58, C9orf43, CABP4, CABP7, CACNA1C, CACNA1H, CACNB2, CACNG8, CAPN12, CCDC185, CCDC78, CCN1, CCNO, CCZ1, CCZ1B, CDH24, CFAP251, CFAP96, CHPF, CHRD, CIMIP2B, CLIP3, CNGA4, CNGB3, COL12A1, COL27A1, COL4A2, COL5A2, COLQ, COX6B2, CPNE7, CRIP3, CRTAC1, CRYBB3, CRYM, CSF3R, CSTL1, DCAF4L1, DDX43, DKK1, DNAH7, DNASE1L3, DNER, DPY19L2, DRICH1, EDDM13, EDN1, ENGASE, ESR1, ESR2, EXOC3L4, EYA1, F2RL2, FAM186A, FCGBP, FHL5, FMC1, FSD1, FSD2, GABRR2, GALNT4, GHRL, GNAT2, GNG5B, GP1BA, GPR179, GPR35, GPR4, GREB1, GRIK3, GRIN3B, GSDMB, GTF2H2, GUCY1B1, H1-3, H1-4, HCN3, HGD, HNRNPA1L3, HNRNPCL1, HOXA9, HPDL, HSD17B13, HSPB9, ICAM1, IFI30, IGDCC4, IL10RB, IL20RA, IL3RA, IMPG1, INO80B, IRF9, ITGAX, JPH3, KCND1, KCNE4, KCNH4, KCTD4, KLF15, KRT36, KRT73, KRT74, KRTAP3-2, KYAT1, LCAT, LDHAL6A, LIME1, LIMS2, LMO1, LRFN1, LRRC26, LRRC46, LRRN4CL, LYNX1-SLURP2, MADCAM1, MAK, MAP3K12, MAS1L, MC1R, MET, MMP24, MRPL12, MRPL41, MT-ATP8, MTG1, MYH11, MZT2A, NID2, NKX3-1, NME9, NOG, NOP2, NR1I2, NRIP3, ONECUT2, OR6C2, OSBPL7, OTX1, P4HA3, PADI4, PANX2, PCDH19, PCDHB13, PCDHGA1, PDE1B, PDZRN3, PEX39, PGAM1, PHEX, PIGR, PLAAT1, PLAC9, PLCB4, PLIN1, PLSCR3, PNCK, PNLDC1, PNMA3, PNPLA3, PODN, PPP1R27, PROCA1, PRR7, PRRT2, PRSS51, PRUNE2, PTP4A1, PTPN22, PTPN3, PTPN5, PVRIG, PYROXD2, RAD9B, RALGDS, RBPMS2, RHBG, RIPOR3, RND1, RNF207, RRH, RSPH1, RTL9, RXFP1, SBSN, SCAND1, SCGB2B2, SDF2L1, SEMA6C, SGCD, SI, SLC16A12, SLC19A3, SLC22A1, SLC28A2, SLC2A14, SLC39A3, SMCO2, SMTN, SPACA4, SPDYE6, SPRR2G, SPX, SRGAP2B, SRXN1, STK32B, STPG3, SYNGAP1, TAS2R3, TBC1D3C, TBC1D3D, TBC1D3I, TBX10, TBX5, TBXA2R, TCAP, TCIM, TDRD10, TEX35, TFAP2E, TGFB2, THBS2, TMC3, TMEM121, TMEM160, TMEM225B, TMEM232, TMEM236, TMEM238, TMEM253, TMEM269, TMEM61, TMEM74B, TNFRSF13C, TPM2, TPPP3, TRPA1, TSPAN11, TSPO, TSSK4, TUBA3D, TULP2, TUSC1, TXK, UFSP1, USHBP1, USP17L7, VAT1L, VMP1, WHRN, XKR5, ZACN, ZC3H11A, ZC3H12B, ZDHHC11B, ZMYND10, ZNF385C, ZNF428, ZNF497, ZNF676, ZNF709, ZNF814, ZNF837

Column: jciinsight-10-178595-s252.xlsx-S11B_PPI-UR_EoE-PPI_responsive_genes_in_PPI-UR_EoE_n_1286
Genes (1217): A4GNT, AADACL2, ABCA13, ABCD2, ABCE1, ABCG1, ABHD10, ABHD12, ABHD13, ABI3BP, ABLIM1, ABO, ABRACL, ACADVL, ACMSD, ACOT9, ACP1, ACP7, ACSBG1, ACSBG2, ACTR6, ACY3, ADAM20, ADAM33, ADAMTS12, ADAMTS13, ADAMTS16, ADAMTS18, ADAMTSL1, ADCY2, ADCYAP1, ADGB, ADGRD2, ADGRG2, ADGRL3, ADH4, ADH5, ADIPOR2, ADORA2B, ADRA2A, ADRA2C, ADSS1, AFG2A, AGAP5, AGAP6, AGPAT5, AKNAD1, AKR7A3, ALDH1A1, ALDH1A2, ALDH3A1, ALDH3B1, ALG1, ALG6, ALOXE3, AMACR, AMD1, AMER1, AMT, ANG, ANGPT4, ANGPTL6, ANKH, ANKRD23, ANKRD53, ANKS4B, ANXA11, ANXA6, AP5M1, APBA1, APOA1, APOBEC3D, APOC1, APOE, AQP2, ARC, ARHGAP39, ARHGEF10, ARHGEF10L, ARHGEF37, ARL11, ARL14, ARL2, ARL4A, ARMC1, ARMC9, ARMCX4, ART5, ASB12, ASCC3, ASIC3, ASPN, ATAD1, ATP1B2, ATP5F1C, ATP5MC3, ATP6V0D2, AUH, AZGP1, B4GALNT1, BAIAP2L2, BATF3, BCAP29, BEST2, BHLHE22, BLACAT1, BMP10, BMX, BRINP3, BSG, BTBD16, BTBD18, C10orf105, C12orf60, C17orf114, C17orf78, C19orf38, C19orf67, C19orf73, C1QA, C1QC, C1QL3, C1QTNF4, C1R, C1S, C1orf116, C1orf21, C1orf216, C1orf53, C20orf144, C21orf58, C2CD4C, C2orf69, C2orf92, C7orf57, CA1, CA12, CAB39L, CACNA1D, CACNA1G, CACNA2D2, CACYBP, CALD1, CALHM5, CALM2, CAMK1, CAMK2G, CAMK2N1, CANX, CAPS2, CAPZA3, CARD19, CASKIN1, CASP1, CASR, CATSPERH, CBLN1, CBX3, CC2D2A, CCBE1, CCDC107, CCDC141, CCDC15, CCDC154, CCDC157, CCDC25, CCDC74A, CCDC89, CCL19, CCR1, CCR8, CCT2, CCT6A, CCT8, CD163, CD1A, CD1D, CD207, CD28, CD38, CD3D, CD3G, CD53, CD86, CDC25A, CDC7, CDH16, CDH23, CDHR3, CDK20, CDK5, CENPL, CENPQ, CEP290, CERS2, CFAP144, CFAP20DC, CFAP46, CFAP52, CFAP61, CFAP73, CFAP74, CFAP92, CFAP95, CFAP96, CFAP97, CFTR, CHCHD3, CHD5, CHGA, CHI3L2, CHRNA1, CHRNA3, CHRNA7, CHUK, CIMIP2B, CISD1, CISD2, CLCN1, CLDN10, CLDN34, CLIP3, CLMP, CLN8, CMC2, CMKLR2, CMSS1, CMTM5, CNKSR2, CNKSR3, CNPPD1, CNTN1, CNTN5, COA6, COL21A1, COL4A3, COL5A1, COL9A1, COLQ, COMMD6, COPS4, COX17, COX20, COX6B2, COX6C, COX7A2L, COX7C, COXFA4, COXFA4L3, CPA4, CPPED1, CPS1, CRCT1, CREB5, CREG2, CRX, CSDC2, CSE1L, CSK, CSTL1, CTNNA3, CTSL, CTTNBP2, CXCL11, CYB561D2, CYB5R4, CYBB, CYP19A1, CYP2W1, CYP46A1, CYSRT1, CYSTM1, CYTIP, DAZL, DBR1, DCAF5, DCTPP1, DDAH1, DDIAS, DDIT4L, DDX18, DDX21, DEAF1, DEK, DENND6A, DEPTOR, DESI2, DGAT2, DHX9, DIO1, DIS3L2, DKK2, DLD, DLGAP1, DNA2, DNAI3, DNAJC10, DNAJC5B, DNAJC9, DOCK9, DOK2, DOP1B, DPEP2, DPF3, DPM1, DSC1, DUSP28, ECT2L, EDDM13, EDIL3, EDN2, EEF1A1, EFHD1, EFHD2, EFNB1, EID2B, EIF1AX, EIF2AK2, ELAPOR1, ELOVL7, EMB, EMILIN3, ENDOU, ENHO, ENTHD1, ENTREP1, EPGN, EPHA6, EPOP, EPS8L3, ERAP1, ERH, ESM1, ETV4, EVI2A, EVI2B, EYA4, F2RL2, F2RL3, FABP6, FADS1, FAM167A, FAM171A2, FAM174B, FAM180A, FAM184B, FAM217B, FAM222A, FAM229A, FAM25C, FANCM, FAP, FBXO24, FCER1A, FCER2, FCGBP, FER1L5, FER1L6, FGF12, FGF7, FH, FHL5, FIGNL1, FIRRM, FITM1, FLVCR2, FNDC8, FOLH1, FOSL2, FOXL1, FPR1, FPR2, FRG1, FRG2C, FUT6, FZD3, GABPA, GABRA2, GABRA4, GABRD, GALC, GALE, GALNS, GALNT16, GALNT18, GALNT3, GALNT4, GALNT6, GASK1A, GCA, GCK, GCNT7, GDAP1, GDF15, GDI1, GDPD3, GEMIN2, GET1, GGA1, GHITM, GIMAP2, GIMAP7, GJA1, GJB4, GK, GLB1L3, GLDN, GLO1, GLRX, GLT1D1, GLTPD2, GMNN, GNAT3, GNE, GNG3, GNG7, GNGT2, GOLGA2, GON7, GOT2, GP1BA, GPN3, GPR15, GPR155, GPR19, GPR45, GRID1, GRM6, GRPEL2, GSTM3, GSTM5, GTF3C6, GTPBP8, GTSF1, GYS2, H1-3, H2AC14, H2AC6, H2BC13, H2BC18, H2BC21, H2BC26, H3C11, H4C6, H4C9, HACD3, HAT1, HAUS1, HAUS6, HBD, HCCS, HCK, HERC3, HERC5, HEXB, HFE, HINT1, HIVEP3, HLA-DRA, HMGCS2, HMGN4, HMOX1, HNRNPA1, HNRNPC, HOMER2, HOPX, HOXC6, HPS4, HS3ST6, HS6ST3, HSP90AA1, HSPA4L, HSPA8, HSPB9, HSPBP1, HSPD1, HTATIP2, HTR1F, HTR3C, HTRA3, ID2, IDH1, IFIT1, IFIT5, IGFBP7, IGFL4, IGSF6, IKZF1, IKZF3, IL10, IL12A, IL1A, IL1RAPL1, IL20, IL20RA, IL22RA2, IL31, IL33, IL36A, IL4I1, IL7, IL7R, INHA, INHBA, INSL3, IRX3, ITGA4, ITGB3BP, ITIH2, ITIH4, ITPRID1, ITSN1, IZUMO4, JAZF1, JOSD2, KBTBD8, KCNA2, KCNB1, KCNC1, KCNJ5, KCNK12, KCNK15, KCNK17, KCNS1, KCNT2, KCTD19, KHDC4, KHDRBS3, KIAA0232, KIF12, KIF14, KIF17, KIF25, KLB, KLF12, KLHL30, KLRB1, KRABD2, KRT13, KRT14, KRT20, KRT31, KRT33A, KRT4, KRT40, KRT76, KRTAP1-1, KY, LACTB2, LAGE3, LBHD1, LCA5, LCN10, LCP1, LDHB, LGALS2, LILRA6, LILRB1, LILRB2, LILRB4, LILRB5, LIMD2, LMBR1L, LMBRD2, LMNTD2, LMO1, LMOD1, LONRF3, LPXN, LRCH4, LRIT2, LRMDA, LRRC1, LRRC15, LRRC17, LRRC20, LRRC4B, LRRC7, LRRC75A, LRRIQ1, LRRN2, LSM4, LSM5, LSM6, LTB, LTF, LTK, LY6G6F, LY75, LYAR, LYPD1, LYZ, MAB21L3, MACROD2, MAGEA8, MAGOHB, MAK, MAMDC2, MAP1S, MAP3K9, MAP7D2, MAPK8IP2, MAPRE1, MARCHF3, MARCKSL1, MARCO, MASP1, MATK, MBD6, MC1R, MC5R, MCM4, MCTP1, ME2, MED30, MEGF11, MEP1B, MIER1, MIGA1, MILR1, MIXL1, MLXIP, MMAA, MMP11, MMP24OS, MMP3, MMS22L, MND1, MOGAT1, MOGAT2, MPEG1, MPHOSPH6, MPL, MPLKIP, MRPL15, MRPL19, MRPL3, MRPL34, MRPL36, MRPL41, MRPL42, MRPL45, MRPL47, MRPL50, MRPS23, MRPS35, MRPS6, MSN, MT-CO3, MTHFD2, MTMR10, MTSS2, MTUS2, MUC22, MUC6, MVP, MYL3, MYL4, MZB1, NADSYN1, NALF1, NAPA, NAPSA, NARS1, NARS2, NAT1, NATD1, NBPF4, NCCRP1, NCK1, NCKAP1L, NCKAP5, NCOA1, NDRG4, NDUFA5, NDUFA9, NDUFAF4, NDUFB5, NDUFB6, NDUFS3, NECTIN3, NEK8, NEURL2, NEURL3, NEXMIF, NFU1, NHLH2, NIBAN2, NIFK, NINL, NKD1, NKG7, NKX3-2, NLRP2, NLRP9, NME9, NMUR1, NNMT, NOL11, NPC1L1, NPPA, NPW, NQO1, NR2E3, NT5C3A, NUCB2, NUDT17, NUP107, NUP133, NUP155, NUP37, NUPR2, NUTM2B, NUTM2G, NXNL2, NXT2, OAS3, OBI1, OCIAD2, ODAD3, ODC1, ODF4, OGN, OLFML2B, OR2A42, OR2W3, OR8G5, OSBP2, OSBPL7, OSER1, OSGIN2, OSTM1, OTUD6B, OXGR1, OXNAD1, P2RX7, P2RY4, PAK5, PANK3, PAPLN, PAPPA, PARK7, PCDHB2, PCNX2, PCP4L1, PCSK9, PDE6C, PDZD4, PEA15, PECAM1, PET117, PF4V1, PFDN2, PFKFB2, PGAM5, PGAP3, PGBD1, PGM2L1, PGRMC1, PHF5A, PHGDH, PHKA2, PHYHIP, PHYKPL, PI4K2A, PIGX, PIK3R3, PINK1, PITPNC1, PKD2L1, PKNOX2, PLA2G4E, PLAAT3, PLAAT5, PLCD4, PLCL1, PLCXD2, PLEK, PLEKHF1, PLEKHO2, PLGLB1, PLIN3, PLPP4, PLRG1, PLXDC1, PNMA8C, PNPLA1, PNPLA3, POLD3, POLE2, POLE4, POLN, POLR1F, POLR3G, POLR3K, POMC, POMP, POU2AF1, POU2F3, POU5F1B, PP2D1, PPDPF, PPIA, PPIH, PPIL1, PPM1J, PPOX, PPP1R27, PPP4R4, PRIM1, PRLR, PRNP, PROCR, PROM2, PRR5-ARHGAP8, PRRT1B, PRRX2, PRSS38, PSMA3, PSMA4, PSMA5, PSMA7, PSMB1, PSMB3, PSMB4, PSMC1, PSMD12, PSME2, PSORS1C1, PTER, PTH1R, PTH2R, PTMA, PTPN7, PTPRC, PTPRN2, PTPRT, PTTG1, PXDNL, PXMP2, PYHIN1, PYROXD2, PZP, RAB3IP, RAB43, RABGEF1, RAD18, RAD9A, RALGPS1, RAN, RANBP1, RANBP17, RARRES1, RBL1, RBM11, RBM14-RBM4, RBM4, RBMS3, RBPMS2, RCN1, RDH11, REDIC1, RFC5, RFFL, RGN, RGS16, RGS19, RGS4, RGSL1, RHCG, RILPL2, RIMBP2, RIMBP3, RIMS2, RIOK3, RIPK2, RIPOR2, RMND5A, RNASE2, RNASE6, RNF10, RNF103-CHMP3, RNF169, RNF180, RNLS, ROPN1L, RPF1, RPF2, RPL21, RPL22L1, RPL34, RPL35A, RPP21, RPP30, RPS26, RPS29, RPS6KA4, RPS6KA6, RPS6KB2, RRH, RRN3, RSL24D1, RSPH10B, RSPO4, RUBCNL, RUVBL1, RWDD1, S100A2, S100A7, S1PR2, SAMD5, SASS6, SCGB1A1, SCN2B, SCN8A, SCTR, SCUBE3, SDC2, SDHAF3, SDHB, SDK2, SDSL, SEC14L6, SEC23A, SEC24C, SEL1L3, SELENOF, SELENOT, SELL, SEMA5A, SEMA6C, SEMG2, SEPTIN3, SERPINA1, SERPIND1, SERTAD2, SESN2, SET, SFTPA2, SGMS2, SGTA, SH2D1A, SH3D19, SH3RF3, SHISA8, SHQ1, SIAH3, SIGLEC14, SIT1, SKIDA1, SLBP, SLC10A4, SLC13A4, SLC14A1, SLC16A3, SLC16A6, SLC1A2, SLC22A25, SLC25A24, SLC25A26, SLC28A1, SLC2A5, SLC30A1, SLC34A1, SLC34A2, SLC35F1, SLC38A4, SLC39A5, SLC39A6, SLC45A1, SLC46A2, SLC4A1, SLC5A11, SLC6A15, SLC6A4, SLC7A5, SLC7A7, SLC9A5, SLF1, SLFN11, SLIT2, SLURP1, SLX1B, SMAGP, SMCO4, SMN1, SMOX, SMPDL3B, SNAPC2, SNRPB2, SNRPD1, SNRPE, SNRPF, SNRPG, SNRPN, SNTG2, SNX10, SNX8, SOSTDC1, SOX12, SP4, SPCS3, SPDL1, SPDYE17, SPECC1, SPESP1, SPINK5, SPINT1, SPP1, SPR, SPRED3, SPTB, SPTLC3, SQLE, SRP9, SRSF12, SSH3, SSR1, SSTR1, SSTR4, SSTR5, ST18, ST6GAL2, STAB1, STARD13, STARD4, STBD1, STC2, STEAP1, STIMATE-MUSTN1, STK32A, STK33, STMN2, STN1, STOML2, STPG4, STUM, SUB1, SULF1, SUMO4, SUPT4H1, SYCE1L, SYCE2, SYCE3, SYN1, SYNGR3, SYNPO2L, SYT15, TAC3, TARS3, TBC1D3E, TBX10, TCAP, TCEAL9, TCF23, TCF7L1, TCN2, TDP2, TDRD10, TEC, TEKT2, TEX38, TFAM, TFRC, THAP1, THAP12, THRSP, THY1, TIGD7, TIGIT, TIMM10, TIMM17A, TIMP3, TIPIN, TJAP1, TLL1, TLR1, TLR4, TM4SF4, TMA16, TMEM106C, TMEM121, TMEM126B, TMEM132C, TMEM217, TMEM222, TMEM223, TMEM278, TMEM33, TMEM35A, TMEM40, TMEM45A, TMEM52, TMEM74, TMEM86A, TMEM9B, TMIGD3, TMOD4, TMPRSS12, TMSB4X, TNFRSF10A, TNFRSF17, TNFRSF1B, TNFRSF8, TNFRSF9, TNIP1, TNNC1, TNS1, TOM1L2, TRABD2B, TRAM1, TRAPPC3L, TRAT1, TRIL, TRIM3, TRIM67, TRMT10C, TRPC1, TRPM1, TRPV1, TSFM, TSGA10IP, TSLIG3B, TSPAN12, TSPAN15, TSPAN16, TSPAN32, TTBK1, TTC39B, TTLL2, TULP1, TUSC3, TVP23A, TXN, TXNDC12, TXNDC8, UBAP1, UBL3, UBR1, UFL1, UGT1A4, UGT2B28, UMODL1, UNC13B, UNC13C, UNC5C, UNC93A, UNKL, UPK1A, UPK3B, UQCRC2, UQCRQ, USP18, USP6, UTP20, VAMP2, VAV1, VMO1, VOPP1, VRK2, VSIG4, VWA2, VWA3A, WDHD1, WDR49, WDR88, WDR91, WEE2, WFDC2, WFDC3, WFIKKN2, WIPF1, WNT3, WNT4, WWTR1, XCR1, XKR5, XRN2, YIF1B, YJU2B, YOD1, YPEL4, ZBTB20, ZBTB32, ZBTB41, ZBTB48, ZBTB6, ZC2HC1C, ZC3H12A, ZDHHC15, ZFAND5, ZFTRAF1, ZGLP1, ZHX1-C8orf76, ZMPSTE24, ZNF169, ZNF185, ZNF20, ZNF239, ZNF267, ZNF274, ZNF419, ZNF425, ZNF439, ZNF550, ZNF560, ZNF57, ZNF606, ZNF670, ZNF695, ZNF724, ZNF793, ZNF860, ZNG1A, ZNRF1, ZSCAN23, ZSWIM6

Column: jciinsight-10-178595-s252.xlsx-S11B_PPI-UR_EoE-Unique_Post-PPI-UR-EoE_n_485
Genes (459): ABCC6, ABHD12B, ACAA2, ACBD7, ACP4, ADAMTS7, ADGRB3, ADGRD1, ADM2, ADM5, ADRA2B, AJM1, AK8, ALDH5A1, ALDH8A1, ANKLE1, ANKRD36C, ANKRD7, ANKS3, ANKZF1, APOBEC3F, AQP8, AREG, ARFGEF3, ARHGAP28, ARHGAP30, ARHGAP44, ARHGEF5, ARID3C, ARL16, ARR3, ASB5, ASIC1, ATAD3B, ATP12A, AVPR1B, B3GALT6, B3GAT2, BGLAP, BGN, BIK, BORCS8-MEF2B, BRICD5, C19orf18, C1orf56, C20orf204, C22orf15, C6orf141, C6orf163, C7, C9, CA9, CABP7, CACNA2D3, CACNB2, CADM2, CADM3, CAMK2A, CAPN11, CARD18, CATSPERD, CBFA2T3, CCDC188, CCDC30, CCL16, CCL20, CCM2L, CCN5, CD177, CD200, CD7, CD83, CENATAC, CEND1, CEP95, CFAP276, CFAP298-TCP10L, CFAP58, CFAP70, CHI3L1, CHRM5, CHST14, CHST4, CIROZ, CKMT2, CLDN18, CLDN20, CLEC18B, CLECL1, CLN3, CLSTN2, CMTM2, CNBD2, CNGA4, CNIH2, CNPY2, COL25A1, COL4A6, COLEC11, CPEB1, CPNE7, CRIP1, CRLF1, CRLF2, CRYBB2, CSF3R, CTSD, CTSE, CTXND1, CX3CR1, CXCR1, CYP11A1, CYSLTR2, DACT3, DAPK2, DENND2A, DERL3, DHH, DNAAF1, DNAI7, DNASE1L2, DRC12, DZIP1, ECE1, ECRG4, EFCAB13, EFEMP1, EFNB3, EIF3C, ENO3, EPAS1, ERBB4, ERBIN, ERVFRD-1, ESR1, ETV1, ETV5, EVA1A, FAM107B, FAM13C, FAM149A, FAM186A, FAM186B, FAM227A, FBXO43, FCGR3B, FCN1, FCN3, FHIT, FLNC, FNDC5, FOS, FOSB, FREM1, FRMPD1, FSCN3, FXYD6, FZD7, GABARAP, GABRA5, GABRP, GADD45G, GALM, GCGR, GJA4, GKN1, GLI2, GLIS3, GLYATL2, GNG10, GNMT, GOLGA7B, GPAT2, GPBAR1, GPC2, GPR75, GREB1, GRIK4, GRIN2A, GRIN2D, GSTO2, GUCY2D, HAPLN1, HBB, HES2, HINT2, HMCN2, HNF4A, HORMAD1, HOXA10, HOXA9, HOXD1, HROB, HS3ST3A1, HS3ST4, HSPB6, HTR2A, IGSF1, IGSF9B, IL38, INSC, ISLR2, ISOC2, ITGB3, ITLN2, ITM2A, KAT2A, KCNH3, KCNJ16, KCNJ8, KDM4E, KHK, KIAA2012, KLF15, KLHL11, KLK8, KRT23, KRT7, KRTAP5-1, KRTDAP, KYNU, LAMB3, LCAT, LIPC, LOC102724594, LRGUK, LRRC55, LRRC74A, LRRC8E, LRRN1, LTA, LTB4R2, LYG2, MBOAT4, MCM2, MEDAG, MELTF, METTL27, MEX3D, MFAP2, MGAM2, MINDY4, MISP3, MLXIPL, MMP21, MMP23B, MMP24, MMP25, MNX1, MORN4, MOSMO, MPV17L, MRLN, MS4A4E, MSX2, MT-CYB, MTERF2, MYOM3, NEB, NECAB1, NEDD9, NELL1, NIM1K, NINJ2, NODAL, NOS2, NOS3, NOTCH2NLR, NOVA1, NPFFR1, NPIPB6, NPM2, NPSR1, NR2F2, NRN1, NRXN3, NTN5, NUTM1, NXPH3, OCM, OLFM4, OLFML2A, OMG, OR10AD1, OR51E1, OVCH2, P2RX6, P2RY11, PCBP3, PCLO, PDK4, PENK, PGPEP1L, PHKG1, PIP5KL1, PKD1L1, PKDCC, PKDREJ, PKHD1L1, PLA2G4D, PLCH1, PLEKHG1, PLK1, PLK5, PLN, PLXNB3, PM20D1, PODN, POU4F3, PPARGC1A, PPP1R3G, PPP2R2B, PRAM1, PRELP, PRODH, PRSS51, PRSS57, PTPRH, RAB39A, RAB40B, RAB6D, RABL2A, RAET1E, RANGRF, RASL10A, RASL12, RBFOX3, RBP1, RDH16, RERG, RFTN2, RFX8, RGS9, RIC3, RND2, RND3, RNF112, RNF39, RPL3L, RXFP1, S100A13, S100A3, S100P, S100Z, SCGB2B2, SCN5A, SCT, SCUBE1, SEPTIN4, SERF1B, SERPINA11, SEZ6L, SH2D1B, SHANK1, SHF, SHISA5, SIX1, SLAMF7, SLC10A1, SLC13A3, SLC16A2, SLC16A9, SLC35F3, SLC3A1, SLC5A10, SLC71A1, SLFN14, SMAD6, SNAI1, SNRNP70, SNURF, SOFU1, SORCS1, SP5, SPACDR, SPAG8, SPDYE1, SPINK1, SPNS3, SPRN, SRXN1, ST3GAL3, STAB2, STAC3, STK32B, STPG3, SULT1A3, SV2A, SYCP2L, SYN2, SYNGR4, SYTL5, TAF1L, TAGLN, TAMALIN, TAS2R4, TBC1D3, TBC1D3D, TBCE, TBX1, TBX21, TCN1, TDO2, TDRD5, TEKT5, TEX22, TEX35, TFF1, TGFB3, TGFBR1, THSD1, TIGD3, TIMP4, TLE6, TLX2, TM4SF19, TM4SF20, TMC1, TMEM108, TMEM158, TMEM182, TMEM232, TMEM233, TMPRSS6, TNC, TNFRSF13C, TNFSF10, TP53TG3D, TP53TG5, TRIM52, TSPAN18, TSSK6, TTC4, TUBA4B, TULP2, UCHL3, UGT1A10, UGT2B15, UGT2B7, VASN, VN1R1, VSIG10L, VSIG8, XRCC3, ZBTB8A, ZC3H12B, ZC3HAV1L, ZFHX2, ZFP2, ZMYND10, ZNF23, ZNF233, ZNF280B, ZNF286A, ZNF410, ZNF514, ZNF789, ZNF835, ZNFX1

Column: jciinsight-10-178595-s256.xlsx-Supplementary_TableS4B-Supplementary_Table_S4B_Normalized_counts_of_genes_within_the_most_significant_enriched_pathways_in_PPI-R_EoE_at_diagnosis_Pre-PPI
Genes (58): AKR7L, APOA1, APOA4, APOBEC3A, APOC3, B2M, BST2, CEBPE, CMPK2, CXCL8, CYP26B1, CYP2C8, CYP2C9, CYP2D6, CYP2D7, CYP3A4, DDX60, DMBT1, FMO1, GCKR, GPIHBP1, HFE, HLA-B, HLA-F, HLA-G, HNF4A, IFI27, IFI35, IFI6, IFIT2, IFIT3, IL18, IL24, KCNK3, KLRC4-KLRK1, LPL, MLXIPL, MRC1, MT1A, MT1B, MT1E, MT1F, MT1G, MT1H, MT1M, MT1X, MT2A, NR1D1, OAS2, OASL, RSAD2, SCARB1, STAP1, TFPI, TNIP3, TRIM22, UGT2B11, VCAM1

Column: jciinsight-10-178595-s256.xlsx-Supplementary_TableS4C-Supplementary_Table_S4C_Normalized_counts_of_genes_within_the_most_significant_enriched_pathways_in_PPI-UR_EoE_at_diagnosis_Pre-PPI
Genes (74): ADCYAP1, ADGRE1, ADGRG3, ADGRL3, ADORA2B, ARHGDIG, BTK, BUB1, CCL13, CCL18, CCL26, CD14, CD200R1, CD28, CD300LG, CD36, CDA, CENPI, CENPN, CHRNA1, CYBA, EDN3, ERCC6L, FADD, FCER1G, FCGR3A, FFAR2, FFAR3, GALR2, GFRA3, GPR50, HAVCR2, HIF1A, HLA-G, HSP90AA1, IFI27, IL1A, IL33, IL36A, JSRP1, KNL1, LILRB2, LY96, MAD2L1, NDC80, NEFL, NTRK1, PDCD6, PRLR, RIGI, RIPK2, SGO2, SHH, SKA1, SPC25, TBC1D3B, TBC1D3F, TBC1D3K, TCAP, TLR2, TLR3, TLR4, TNF, TNFRSF4, TNFRSF8, TNNC2, TNNI1, TNNI2, TNNI3, TNNT1, TNNT3, TREML2, TSPAN1, UPK1A

Column: jciinsight-10-178595-s257.xlsx-Supplementary_TableS5A-Unnamed_1
Genes (79): AHR, BANK1, BCL11A, C5AR1, CCL11, CCR3, CD177, CD19, CD2, CD27, CD3D, CD3E, CD3G, CD4, CD40, CD40LG, CD5, CD52, CD7, CD74, CD79A, CD79B, CMA1, CPA3, CTLA4, CTSG, CXCR4, EBF1, EPX, FCER1A, FCMR, FOXP3, GATA3, HDC, HP, HPGDS, HS3ST1, HS3ST3A1, HS6ST2, IL10, IL13, IL17RB, IL1R1, IL1R2, IL32, IL3RA, IL4, IL5, IL5RA, IL7R, ITGAM, ITK, JUNB, KIT, LCK, LCN2, LRG1, LTB, LTC4S, MAOB, MFGE8, MILR1, NCF1, NCOR2, NDST2, NFIL3, NR3C1, OAF, PPARG, PRG2, RGS13, S100A4, S100A8, ST6GALNAC3, TLR2, TNFRSF13C, TPSB2, TREM1, VPREB3

Column: jciinsight-10-178595-s257.xlsx-Supplementary_TableS5B-Supplementary_TableS5B_Cell_specific_markers_differentially_expressed_between_control_and_PPI-R_EoE_individuals_at_diagnosis_Pre-PPI
Genes (36): AHR, CCR3, CD3G, CD4, CD40, CD7, CMA1, CPA3, CTLA4, CTSG, CXCR4, EPX, GATA3, HDC, HPGDS, HS3ST1, HS3ST3A1, IL13, IL17RB, IL5RA, IL7R, ITGAM, ITK, KIT, LCK, LTB, LTC4S, MFGE8, NCF1, NDST2, NFIL3, PPARG, RGS13, TLR2, TNFRSF13C, TPSB2

Column: jciinsight-10-178595-s258.xlsx-Supplementary_Table6-Unnamed_1
Genes (56): ACTB, CCNB1, CDH1, CLCA4, CRABP2, CST3, CSTA, CTSV, DHCR24, DIO2, DKK1, DLK2, DSC2, DSG3, DSP, DST, ELL2, FAM3D, GJA1, GPNMB, HILPDA, HMGB2, HSPB1, IL1R2, KRT15, KRT16, KRTAP3-2, MAST4, MSMO1, MT1E, MT1G, MT1H, MT2A, PADI1, PIM1, PKP1, PRDX5, RNASE7, RRM2, SERPINB3, SERPINB4, SH3BGRL3, SPRR2D, STMN1, TGM3, TOP2A, TRIM29, TSLP, TUBA1B, TUBB, TXNIP, UBE2C, WDR26, WNK1, WNT10A, ZFP36L2
